Paper: PMC13598384
Gene lists read by software from the paper's tables and supplementary files (Rummagene). Names were converted to human gene symbols, whatever the organism studied; row order is not kept.

Column: ADVS-9999-e77681-s002.xlsx-Sheet2-gene_name
Genes (21): TXNRD1 MSRA SDSL CYP24A1 PRSS35 ALDH1L2 UCP3 IDI1 COX6B2 ABCD1 NADK2 MSRB2 CMC1 PC CMPK2 GLYAT CYP11A1 MRPS6 ARG2 ABCA9 SLC25A48
